Gene lists read by software from the paper's tables and supplementary files (Rummagene). Names were converted to human gene symbols, whatever the organism studied; row order is not kept.

Genes (11): LY6K COL13A1 RBP1 CDKN2A SERP1 NPY1R ANO1 BTF3L4 BST2 ZBED2 RAP1A
Column: tjmed-54-06-1369.nxml-Table-Gene_symbol

Paper: PMC11673667
